Paper: PMC6555745 (part 2 of 2)
Source: Rummagene, which extracts columns of genes from supplementary tables. Genes are given as human symbols even where the study used another organism, and not in the table's order.

Column: 12864_2019_5750_MOESM1_ESM.xlsx-Heart_2Dv2M-Differential_gene_expression_of_two_days_post-arousal_vs_two_months_post-arousal_in_heart
Genes (129): EHBP1, PCDH17, CAMTA2, SLAIN2, DTWD1, GREM2, CALB2, SCN2B, ID4, TUBB4B, LIN54, ANLN, DUSP16, PIAS3, RPTOR, PCLAF, STIM2, MPP2, GLI3, MTF2, GDAP1L1, LPCAT3, EPB41L4B, SLC25A34, LMBR1, HMMR, CROT, TRIM24, UNC79, SRGAP2, ADCY2, TEKT1, LIN7A, GPD1, MFN1, ARRDC2, TMEM145, PTPRF, YPEL2, SESN1, ANKS6, CELSR3, PLCD4, FSD1, RHBDL1, HADHA, FUZ, DYRK3, ATP2B2, BMP7, RHOQ, IFT57, ZNFX1, AXDND1, NR2F1, XYLT1, KIF23, BRWD3, MAOB, ACADVL, MEI1, ACSL1, CHST1, PLCB4, PRICKLE4, FBLN5, TAC1, ZNF367, ACKR3, PCDH10, LMTK1, USP48, UBB, ROGDI, CRY2, ACTG2, ANGPTL4, CRYBB3, KPNA2, CEP97, GNAO1, GRIA4, TRIM36, SACS, CDC14B, AEBP2, HKDC1, HADHB, SHISA7, XPNPEP1, SNTA1, MCM5, CCDC66, COMT, MMD, SMTNL2, PTBP2, CERS5, ATP9A, PER3, GABRG1, ARID1B, RRM2, LRRC10, CDH20, TENM4, RBM3, CCNB1, MEX3D, PRELP, SYP, STMN1, NHLRC1, S100A1, GLRA3, TTC13, REV1, CDK1, ZBTB8B, BRSK2, MYC, BMAL1, TMEM39A, DOT1L, SNAP47, G6PC1, ELAVL4, TGS1, PHACTR3

Column: 12864_2019_5750_MOESM1_ESM.xlsx-Skeletal_Muscle_2Dv2M-Differential_gene_expression_of_two_days_post-arousal_vs_two_months_post-arousal_in_skeletal_muscle
Genes (312): PPP2R2D, TPT1, YWHAZ, BCAR1, SLC1A1, MIA3, ATG4A, LIMD1, KDM5A, IFT54, UCP3, GPAT4, ZNF474, GEMIN5, NFKB1, ACBD4, PIGA, SKIL, FAM199X, VBP1, HVCN1, BCL9L, POLR2C, SMARCA5, B3GALT5, TPM4, DRG1, TOR3A, NIFK, GADD45B, VTN, TLE1, CPT1C, PABPC1, EEF1D, RND1, MPP4, DNAJA4, ANKRD26, RBM12B, KIF23, MNS1, BAZ2B, CIAPIN1, ATMIN, ZNF395, TACC2, SLC4A4, DBF4B, DOCK9, TAX1BP3, HSPB6, FHL3, SYNPR, PISD, KDM4A, EIF3L, KPTN, WARS2, KPNA2, SLC68A1, ACACB, PLEKHB2, ZMPSTE24, BLOC1S5, TES, MEX3D, PPP1R3F, CNST, DRC1, GDF11, ZNFX1, RRAD, PLEKHD1, CNTF, MACROH2A1, SALL2, HDX, CCDC191, AMOTL2, LIMS2, SEC14L2, POC1B, VASH2, LFNG, OGFRL1, NR4A3, CROT, GRSF1, DRG2, TNIP1, TAPT1, PEBP1, PACRGL, ANGPTL4, MAFF, PTBP2, BHLHE41, MKNK2, CTNND1, TIMP1, EXOC7, SSBP3, BUD31, LCA5, SCML2, RNF170, MICAL2, MLYCD, CTU2, FUS, TNFSF10, FOXRED2, IP6K2, TFRC, HADHB, ACAT1, VCPIP1, HSPB3, TRADD, IRX5, ATF3, TTC19, SLMAP, PSPH, WDR72, ABTB2, GBE1, N4BP2L2, PER1, UBA6, SART1, XPA, LACTB2, ZMIZ1, RNF157, LRRC34, TM7SF2, PRKCB, UPF3A, EIF4B, NHP2, UCP2, NIPA2, ZIC4, KLF11, SELENOW, PER3, POGZ, AVL9, CGRRF1, GNL2, DDRGK1, FBXO25, ENAH, MYC, ADAMTS19, SLC33A1, PFDN5, ASF1B, PDE4B, MTMR2, NOP53, GLDC, OSBPL9, EEF2K, WDR44, VPS37B, OBSCN, LMAN2, ACSBG1, PLLP, MED14, SLC25A34, STK17B, ZDHHC6, SEMA3F, RBM12, SCN5A, RHOC, NHSL1, PCDH11X, RUSC2, OBI1, SEZ6, ATF4, DUSP8, PPP1R15B, HEATR5B, CRAT, ACADVL, TOP2A, RNF126, SRSF3, DCLK1, DERL2, BRF2, SOX7, MRPS2, SMYD5, KLHL32, DDIT4, PHYHIPL, LMBR1, KDM6A, MTF2, STOML2, ARG2, CNN1, NECAB3, PCLAF, DOK4, CEP97, JMJD6, RPS20, EIF4EBP1, PREX1, KAT2A, LPCAT3, ACADM, TRIP4, TMEM179, SLC25A29, XPO4, PTPRE, PLXNA4, DNAJA3, DUSP10, RARA, CRISP3, LMBR1L, SYNGR2, SACM1L, EIF3F, BCAP29, BCAT2, CSF1, NAALAD2, UFD1, PPARD, PRODH, MSANTD3, ETFDH, ADGRL2, TGS1, TSPAN2, DDX21, TECPR2, TTLL4, SLC30A2, CLEC2L, RPH3A, PPP2CA, HADH, HADHA, TEKT1, PSMB4, FEM1C, PALM2AKAP2, COX7A2L, RFK, CARNS1, VAT1L, CEP85L, DUSP19, SRP72, PKDCC, TBL2, YDJC, GTPBP4, AP3M2, ABHD12B, SLC3A2, PLPP4, PDE7A, HELLS, SV2A, SIX3, TMTC3, DHRS12, CHD7, DICER1, FGFBP3, FAM234B, SRGAP2, PAM16, GADL1, CALR3, GABRR3, PSMD1, RPS14, XBP1, DNAAF5, SOCS2, NARS1, ERCC6, DKK3, MTPAP, PIK3IP1, DOLPP1, G0S2, ABAT, COL11A1, ANKIB1, HSDL2, DIDO1, FAM13A, ZBTB12, ANKS1A, UBXN6, WNK4, ACSL1
